Source: Rummagene, which extracts columns of genes from supplementary tables. Genes are given as human symbols even where the study used another organism, and not in the table's order.

Genes (13): IQGAP1 NRP2 PGF KDR FLT4 PRDM1 VEGFA FLT1 FOXO1 FGD5 NRP1 VEGFB BCAR1
Column: 41436_2018_260_MOESM1_ESM.docx-4-Human_gene
Caption: had rare, autosomal CNVs >10 kb overlapping putative CHD candidate genes (Supplementary information, Tables **S3**)  Supplementary Information

Genes (42): MAP3K8 HDAC9 NOMO3 GMDS RAPGEF6 HYDIN ABCA12 BACH1 ACTR1B KANK1 KCNJ3 FAM25G SLC8A1 SLC25A46 THSD7A RB1CC1 ASAP1 SALL3 SOX18 SCHIP1 ZNF679 CMYA5 SNX8 ARID2 EIF3H GPRIN2 CHRNA7 RUMY2 ACKR3 SLC35A1 SOX4 CASP7 CDH19 NOTCH3 KIF24 DLX3 NXN FZD10 TBCE MAGI2 RGS6 DRD5
Column: 41436_2018_260_MOESM2_ESM.xlsx-CHD_n_109-Notes
Caption: Supplementary Data

Genes (8): FGD5 FOXO1 VEGFA KDR FLT4 IQGAP1 PRDM1 BCAR1
Column: 41436_2018_Article_260.nxml--Gene_transcript

Paper: PMC6752294
